Paper: PMC12658625
Gene lists read by software from the paper's tables and supplementary files (Rummagene). Names were converted to human gene symbols, whatever the organism studied; row order is not kept.

Column: ECE3-15-e72508-s007.xlsx-Table-Gene_Name
Genes (554): KPNA3, TCF12, NPHP4, EXTL3, DCAF6, METTL16, GDPD4, MRTFA, CXCR4, SLC23A2, GRAMD1C, ADAM22, AGPAT5, RIMS1, ADGRA3, CHL1, EYA2, COL19A1, TRDN, FBXL4, MFSD8, AFG2A, LNPEP, TTC3, EVI5, TRPC4, LAMA2, MGA, LRP6, DNAJC18, MAST4, RPS6KC1, SLC43A2, TGFBI, TRAPPC8, TAOK3, RYR2, ABCA13, GRXCR1, PDE10A, SEMA6A, USP33, CEP128, AGTPBP1, SDCCAG8, HAS2, KHDRBS3, DNAAF4, LMO7, AKAP9, TLX3, SPTLC1, ABI1, FZD3, KIAA0753, ACER3, FRMD4A, PPHLN1, SRGAP1, STXBP5L, UXS1, SGTB, PGBD5, PAK2, NOX4, RABL6, TRUB1, PTPN13, MLIP, INTS3, EFCC1, NRP1, NAV3, BLTP3A, RNF150, NEK10, DLC1, MCM9, FAM193A, SPTBN5, KPNA4, DOCK2, SLC35F4, RAD54L2, PIK3CD, FANCC, KCNH5, CDYL, STK32A, KCNN3, PRMT3, ANGPT1, TBC1D15, PXDNL, WDFY2, VPS13B, CNBD1, ARHGEF7, CDH10, SEC23B, AUH, CENPP, PTBP2, SND1, RIT2, GRIK3, CHD9, PDE1A, RCBTB2, RYR3, FILIP1L, FASTKD1, ELAVL4, ESR1, PARP9, PPM1H, GAL, CLEC16A, CPNE4, TTLL9, OSBPL8, EPHA5, FNDC3A, MNAT1, STAG1, HLTF, BICDL1, PARD3, SUFU, VTI1A, ACTN2, EMCN, IGF2BP2, CADPS2, ARID3B, PCCA, SFMBT2, KIFC3, FGF5, HPSE2, IFT80, DNAH7, PPP2R2C, MAN1A1, LLPH, TMEM117, GOLIM4, BIRC6, FBXW2, KLF12, PANX2, LRRC4C, RPS6KA2, SLIT1, RB1, NBAS, IGHMBP2, GALNT17, ENOSF1, MYO9A, CFAP299, HIPK3, ADAMTS2, LARS1, ALS2, CCDC88A, ZNF135, ARHGAP26, RIMS2, DPP3, TXNDC11, CWC27, SFSWAP, DCC, NOVA1, MYH9, GAD2, ADGRG7, PDE11A, TM9SF3, WIF1, RGSL1, SIPA1L1, DRD2, DST, TMEM132D, BAIAP2L1, EPB41L5, PHF14, XPR1, RAB7A, TULP3, UCP3, RGL1, EIF4G3, MBTD1, ADGRL3, TTC17, SBF2, ATRN, LRRC28, SCEL, VHL, GKAP1, PPP3CC, PIK3CA, CEP85L, GCC2, PRIM2, NT5C2, INVS, CDK13, RAB6A, PPP2R5E, CDKAL1, SYT1, SCRN3, HERC3, DNM2, AFG1L, DPY19L3, PTPRG, NFE2L2, CBFA2T2, PCLO, SLC24A3, LRP12, SYNE1, NUAK1, CUBN, VAV3, DTNBP1, PREX2, HNRNPLL, PARG, LRBA, LIPH, LRPPRC, NFATC1, RFX8, UBXN8, MTMR9, CARF, RGS9, PDCD10, RFX1, SNX29, RNF13, TENM3, STIM2, HTR2A, EPHA7, SHMT2, SRGAP3, TESMIN, GABRG2, PPP2CA, SLC12A2, NTNG1, TENM4, NCOA4, NR2C2, KCTD12, PEBP4, TMTC2, CUL2, LHFPL6, CRYBG1, GATM, FAM227B, PRTG, RAB5A, TBC1D32, BCKDHB, CEP126, CD101, CACNA1C, ARG2, SCAPER, PCMTD1, GSN, THOC1, MLLT3, ZNF827, MC2R, MDM4, ASCC3, CUX1, ICE1, KDM4C, CCDC171, ADCY6, ARHGAP10, ZRANB3, CIT, SETBP1, FOXK1, CTNNA3, SYT17, LYG2, VLDLR, KIF6, KCNIP3, CUX2, ADGRD1, CC2D2A, PCYT1A, MATN2, RPTOR, SH2D4A, ARNT, ZC3H4, JARID2, CD36, MEGF10, EHBP1, COPA, SLC4A10, SAP130, PLCL2, CWF19L1, NHSL1, APCDD1L, EIF2A, UNC13B, FBXW7, RIPOR2, POM121, HSPBAP1, PTPN4, LEKR1, ARVCF, DERL1, STT3B, STXBP4, CDC37L1, SNX7, ATM, EFNA5, ARHGEF12, LURAP1L, MAML2, TM9SF2, TBC1D5, SLIT2, SLC7A11, ATG4C, ARMH3, SLC4A5, VWA8, NUP93, CD109, NAV1, ALOXE3, SPECC1, CACNA1E, SPECC1L, MTHFD1, PGM5, HTR1D, ALMS1, KRT5, BRD10, CWF19L2, VPS41, NUDCD1, CAMK4, GNA14, OXTR, HTT, CCDC91, HAT1, CCNY, GNAQ, NTN4, NR5A2, DRD1, MYO5A, SMIM33, LMX1B, BDP1, PRDM16, SMPD3, GLIS3, EPHA3, SEMA5A, AGMO, CAMKMT, ABCC4, FBRSL1, DGKI, GABRA4, IFRD1, RTN4RL1, SERPINB5, GPR158, GRIK2, STARD9, RFTN1, PTPRJ, SETDB2, COG5, CPS1, CKB, TOP3A, UVRAG, SORBS3, SLC6A1, ME1, SLC24A4, ROBO1, HHIP, APBB1IP, SEZ6L, ANKRD27, GNAT3, APP, GTF2I, FYN, SORCS2, RAP1GDS1, ARFIP1, SEMA3D, CAMSAP2, IPO11, RCBTB1, SMARCAD1, CTNNBL1, PHF20, CDH20, STX18, ANP32A, ADAMTSL3, TMEM181, RASAL2, LRCH1, PDE7B, PTPRT, ZFPM2, ARSJ, DEFB119, ABCC12, CABIN1, UNC45A, SLC6A4, MAP2K1, CSNK1G3, GRAMD4, ANKS1A, ARSI, WDR41, HS3ST2, ACACA, FAM178B, LRRC55, BLK, PHLPP1, EPB41L4A, ILDR2, PTPRD, ICA1, CFAP410, PLXNA4, ARID1B, GRM8, WDHD1, CACNA1A, TBC1D30, ABI3BP, FBXW4, TRPM8, B4GALNT4, CBR4, GALNTL6, CX3CL1, ATG5, ASAP2, SUMF1, TPK1, ABCD3, CSMD3, MACO1, NEK1, PRR14L, CACNA1I, ATP11B, PLD1, ANO10, PLXNA2, SMPDL3A, EEF2K, EBPL, UBR2, RSU1, ROR1, FBLN2, RELCH, DPY19L2, GDNF, POC1A, LARS2, TMEM68, CYP7B1, MGAT4A, FNBP1L, RGS7, STXBP5, MCUB, ATP8A2, ARHGAP22, AFF3, MBIP, RASA1, RHBG, MBD2, ZZZ3, SLC35F1, ACBD5, CAB39L, VPS54, UBL3, GABRB1, ELF1, NBEA, EFL1, NR3C1, FMN1, AOPEP, COMT, PRUNE2, BBS9, KPNA1, CLPB, PLOD2, CARMIL1, AP3B1, ST8SIA6, VRK3, CREB5, BAG5, FANCM, TNIP3, DIP2B, PRKDC, TRIO, CACNA2D3, HPS1, FAM13A, OPCML, MSRB3, NEK11, DRD4, PKD1L2, MYH10
